Gene lists read by software from the paper's tables and supplementary files (Rummagene). Names were converted to human gene symbols, whatever the organism studied; row order is not kept.

Genes (745): NFIB CDHR3 NAA30 HES1 ATXN10 CALCOCO1 EIF2D FTCDNL1 MRC2 ZEB2 PHF21A SSPN ZNF366 GLCCI1 DPH6 SLC7A2 RTN4RL1 LMO4 CAMK2G DMAC1 GLI3 NEUROD6 MYOF ANKS1B CDH5 NRG1 RGS3 NOL4L MECOM ERG SUPT3H SLC25A21 PBX3 PSAT1 GMPPA NRXN2 SMG1 CREBZF VPS13D CARM1 MEF2C IDE PPP4R3A NCAM1 PLXNA4 PPARGC1A MEIS1 DPP4 TSHZ3 NTNG1 SPRY4 NR6A1 DHX15 FOXO6 LMO1 NCOA2 KLHL29 ZNF407 KCNH8 NPTN RREB1 AGAP1 CAMK2D POU6F2 GRIA4 ADD3 CASZ1 DBN1 RC3H2 C16orf82 CCDC47 DACH1 IPO13 PKP4 PROX1 MYLK2 BLCAP RAPGEF5 ELAVL2 KCTD15 WDR72 NEDD4L FGF18 CHD4 HDAC7 SYN1 SEMA3F ADCY5 CDH23 DICER1 LRRTM4 PAPPA CDIN1 CACHD1 GARRE1 MYH10 NLGN1 UBAP1 TLE3 INSC ZNF536 TMEM114 LRIG3 RIMS1 CNOT9 ASS1 TXNDC11 APC NFE2L1 EIF4G1 NIPBL FOXP1 SYNPO RFX3 ZBTB35 WWP2 NRP2 MLLT3 GRIN3A CBFB DPYD L3MBTL1 SRSF4 PPP1R3A ALX1 CRACD PLEKHO2 TENM2 POU2F1 STARD8 TNRC6B TTC28 UNC79 HOXB3 SNX7 MINAR2 NUP160 ZNF618 FAM241A GPAT3 LRBA ONECUT2 VPS54 PPP2R2B BEND4 CELF4 CASK ARIH2 PRPF8 SP3 TTC29 PRDM6 LINGO1 KBTBD8 MSRB3 CTNNA3 GGCX DCHS1 KLHL32 PAX5 KCNIP4 OPCML LHX9 USH2A ANKUB1 CHAMP1 HMGA2 TRIM66 PKNOX1 BEND7 CDH11 TASOR FOXD2 OGDH SF1 SYNGAP1 CADM1 NXF1 CACNA2D2 PAX2 NUF2 ANGPT1 CYP7B1 CALD1 GRK2 EFNA5 EDA SOX14 SDCCAG8 INPP4A SMG6 NTRK3 PCDH17 CTNNA2 EIF4A2 OARD1 CNTN2 SMYD2 ZNF621 NSD3 MEMO1 GABRB3 MMP24 DENND10 LMNA FOXN1 TES ZBTB7B OLIG3 BUB3 HMCN1 CDKN3 ACTL7B FPGT-TNNI3K RBM27 SPAG9 SLC24A2 ZHX2 NFIX SORCS3 CSNK2A1 DAB2 SCN2A KLF9 ERC2 MMP20 GRIA1 TCF4 EPHA4 TMEFF2 FHOD3 CLK2 CENPL STXBP6 CNOT2 SLF1 ROBO2 SYNCRIP EBF1 PHC2 LRP1B HIBADH PPP3CA PRDM16 TENM3 HECW2 NRGN PTGS2 ARHGAP15 G3BP2 ZFR HMBOX1 RBFOX2 ZDHHC22 CHD7 CDH19 NKAIN2 MAGI1 NAA25 SAMD5 ADAM28 RDX PAX7 KCNJ4 WDR25 TMEM161B GRB14 SOSTDC1 FBXO9 CACNA1G MARCHF3 RAB3A FRMD3 RUNX1T1 TNPO1 WDR26 GRB7 BCL11B SRPK1 ADAMTS6 HDGFL1 PPFIA4 KCTD10 LOC124906010 NOL4 C1orf87 GATA2 MPPED2 S1PR3 PKIA MEIS2 SLC44A1 SETBP1 TOMM40L TLE4 SPOP MVB12B MSL1 NOVA1 PRKD1 CAAP1 YTHDF3 MRM1 LRFN5 WDR11 PARD3 WWC1 C14orf93 ANAPC5 ZFHX4 EPB41L3 GCG GRM7 FAP ASXL1 CAMKMT ANO4 GLIS3 EDNRA SLC4A10 PPM1E ZNF608 AMBRA1 BRINP1 EIF4G2 PBX1 EPS15 LRMDA ZNF219 TCF12 SRSF7 CLVS1 SAMD9 MYO18A MED30 GPHN GPR85 TMEM39A HHEX OTOF NDUFS4 LTBP2 ABI1 CDH7 RORA LMO3 GADD45A PRKN KIF1C CHD8 RARG CNOT6L SEMA3D IRX1 NTM ARHGEF28 RIC3 FAM168A ADGRB3 DNAH6 NR5A2 MAP3K1 ZIC4 PPP1R1B TBC1D5 CNTLN ZDHHC17 MAPKAP1 MYB EPB41L1 CIRSR ABCA4 GNG2 PLAG1 SHOX2 NPAS3 PHYHIPL DEPDC5 TENM4 ZBTB16 SORCS1 SKAP1 SOX6 ELAVL4 BRD10 CLTA CAV2 CHD1 SP6 CDC6 FLOT2 AGBL4 RIMBP2 MAT2B ARL5B RAI2 HOXB7 ARL15 LARP1 ARHGEF9 COL5A2 WEE1 POFUT1 KCNU1 PIK3R1 RASGRP2 SLC22A17 FGF8 MAX GBF1 RBFOX3 LCOR PKNOX2 UNC5C YAF2 KCNH1 MEST RASAL2 CDC42BPA MGST1 ATOH1 NRXN3 RAB11FIP2 P2RY1 HABP2 ZFPM2 POU2F3 KHDRBS1 CLINT1 WT1 RASEF KLF3 BABAM2 SLC9A5 SPRY2 PTBP2 DCAF8 LDAH BNC2 CDH2 LRRC7 PTPRD SND1 RARB GPR26 GNAS ZNF423 SGIP1 KDM2A BACH2 KLHL14 IKZF1 UBR3 STARD10 RGS7 HOXB6 TMEM8B PDLIM4 DYRK1A SAMD4A PTCH1 MAP2K5 CDH8 ARRDC3 ATXN7L1 ID4 MEPCE SLC9A9 CXXC4 FASTKD2 RBM39 ERI3 GABRB2 RPGRIP1L RNF220 ACADSB MAPK10 KIF21A ATXN7 HIF1AN CDK6 PAPPA2 FBXW7 ARHGAP20 SPTBN1 TLN2 XPO7 CELF3 HIPK1 RAB28 HNRNPA3 DGKB MITF SMARCC2 DENND5B ZFHX3 DUSP6 MORN5 CDKN2AIP SEMA3A SKAP2 KATNAL2 RBFOX1 CAMTA1 CADPS SLC4A3 EBF3 RPN1 DCLK1 ZBTB34 MED13 VSTM2A DRGX GRIN2B TBX18 DYNC1I1 TEAD1 ZNF362 EXOC5 AP1G1 VRK2 SMARCA2 TRIM9 SMIM21 TRPS1 FGD4 TOX3 PCSK5 ETV1 EVA1C SUFU ACVR2A CLIP1 BCAS3 PRDM1 EPHA5 TGFBI CLASP2 SUGCT MLF2 ATP9B PEX14 ATXN7L3 LRRC4C PBX2 TMEM196 RUNX2 PAGE4 CACNA1D ASTN2 NFIA GRM8 ARB2A RTN3 ADCK1 ADGRL2 PRPS1L1 MZT1 DLL4 PTCHD4 PTBP1 FIGN PCCA KCNH7 PREP NELL1 SLC14A2 SPI1 PRUNE2 TP63 UNC5D HTR2C CTNND2 TRPC4 DDX17 RIOK1 KIZ TIAM1 ARID5B ENO4 PDZRN4 SF3B1 CELF2 SMAD7 CXXC5 EPHA3 DCDC1 PAK3 MBNL1 OGT ONECUT1 YTHDF2 PRMT3 FAM229A KIRREL3 ZBTB18 KALRN NAV3 KIRREL1 FFAR1 USF2 POLR3B UBE2Q1 TMCO5A R3HDM1 SATB1 HERC4 CREB5 ANAPC10 RBMS3 RORB FAM78B BCL6 SLC1A3 SLAIN2 ASIC2 ANAPC7 SPATA31D1 BCL11A AHCYL1 RAD50 ASCC3 PTPRB HNRNPC ASPA ADGRV1 JPH1 SALL1 CLK1 CHD9NB PCDH9 EPHA7 HDAC9 TMEM164 MGMT MGLL FNBP1L NAV2 ARK2C ESRRG EWSR1 USP5 PALD1 RIMS2 AEBP2 MACROH2A1 ZNF503 INPP5J TCF7L2 MMP2 GPATCH2 TSHZ2 RYR2 LRCH1 RFPL4B CNTFR DSCAM SOX5 CTBP2 USP25 BTRC BRMS1L ATF7 ZBTB20 LRRC3B ALDH1A1 NRG2 HIPK3 FOXP2 ZBTB38 MBD6 LDB3 AUTS2 SOBP ASCC2 PCDH10 ZNF521 CSMD3 RGS6 GRIK4 THRA SLCO1C1 ACIN1 PPP1R9B PTPRG MAGI2 AHI1 FNDC3B SCN8A HNRNPR SBNO1 RANBP17 PKHD1 CUX1 LNPK PTEN TTC34 CADM2 CUX2 TLE1 ADGRL4 GALNT5 LSAMP BACH1 PLXNC1 KLHL24 DMD ADGRL3 GTSF1L GRID2 BRINP3 CACNB2 AHR TUSC1 SRSF11 PSMG2 NR3C2 ADAMTSL1 IL20RB CBFA2T2 ANKFN1 CCDC178 EBF2 DSCAML1 KIAA0825 PCDH7 PURA THOC2 BRSK2 TRHDE OLFM1 HGF MARCHF6 NCDN HNRNPA1 NRXN1 CNTN6 MIGA1 GRIK2 TENT5A CYRIA AFTPH KLF4 BIN1 DLG2
Column: 41598_2025_86705_MOESM2_ESM.xlsx-Blood_neg-ENSEMBL

Genes (659): R3HCC1L NR5A1 ADGRB1 TENM4 SMAD2 POU3F1 RAB11A PRDM12 FOXA2 RAPGEF4 MAB21L2 ASAP1 CLASRP NPEPPS AIM2 CNPY2 PTPRN2 KPNA3 TCERG1 KLF5 NFIB BCL11A C16orf78 GRIA3 DDX17 LTBP3 UBE2Z TP63 YWHAG SEMA5B KMT2D NKX2-8 PAX2 MPPED2 CPLX2 ERI3 HOXD11 IRX1 HMX2 CELF2 PRRC2B TLX3 SF1 CHSY3 RERE DOK6 RSRC1 DMBX1 ACTN4 TSHZ1 MAP2K5 NR2F1 FBXW8 AKAP6 ZNF608 GRM4 HNRNPM PI4KB TPTEP2-CSNK1E LRMDA DLX1 NOL4 CASZ1 SALL1 SRSF11 PCDH17 ST18 VPS13D PCDH7 HNRNPC EVX2 MEX3A RBM14-RBM4 E2F8 TMEM121B SHC3 SIX3 ELAVL4 ZEB2 PTBP1 PBX3 KCNH7 SNRNP70 RNF150 DNAAF10 SOX6 SYPL2 HTR1B NASP SP9 PTEN CCDC117 PPP2R5A MEF2C DLGAP3 APBA1 TMEM196 NPNT DPH6 POU3F3 DHX15 SPOPL ADRB1 EPHA4 DCDC1 PDE2A MTA1 ETV1 HOXD3 FEZF2 PAX8 GAP43 PRDM16 NPAS4 LBH PRRT1 DIAPH1 SKOR1 RBM6 FLT1 CNTLN EBF1 PVALB SOX5 RASAL2 LMX1B EEF1A2 PRKD1 HECTD3 LRP1B SRRM1 ZBTB34 NHLH2 SPRY4 DPCD ARX ARHGEF6 POLDIP2 CDH18 ASIC2 DYRK1B CITED1 AUTS2 SLC4A10 SFSWAP CACNG2 TBX18 BARHL2 FOXO4 UNC79 BLACAT1 ZFHX4 JADE1 HNRNPH3 MYCL TBC1D19 MSI2 NPAS3 KCNJ9 CDIN1 POU4F2 RPS24 NRN1 ZNF462 DENND1B SPI1 RSBN1 PPP1R9A KMT2E HGF KALRN RBM27 TSPAN9 INSM1 STX8 CSMD3 TLX1 U2AF2 GRIA1 BRWD3 LRFN5 TMEM178B ADGRB3 EBF3 ARID1B FOXB1 SIX4 XPO1 HSD17B12 CDH8 SMG6 CELF6 KCTD15 SLC39A14 ROBO1 NOVA1 LIN54 PDE3A LMO1 EOMES WWP2 TFAP2A FXR1 PLCB1 TFAP2B TBX4 BTRC WDR82 ADAMTS5 HS6ST3 TRPM3 FAM53A GLRA1 CA10 FAM78B ZSWIM6 TUBB3 SRRM2 RC3H1 MEIS1 RAP2B EFNB1 ARGLU1 GATA4 RIMS1 SLITRK5 ADAMTS6 OTX2 EFNB2 RELN GPAT3 HNRNPH1 HES5 EFNA5 IRS1 PAIP2 CTAGE1 HDAC8 TLE3 MBD5 RAB39B OLIG3 PAX6 TRA2A BCL9L EPHA3 CCDC92B MSX1 ARHGAP15 PKNOX2 KIF5C ZCWPW2 FGF13 TMEM182 MEIS2 BRD2 ZFP36L1 XKR6 MARK2 TWIST2 ZIC4 ASCC3 PUF60 RARA PRKCE LHX8 PDLIM5 EN1 KCNJ3 PNCK NALF1 DCC TNRC6A HOXB3 SKOR2 ESRRB LMO4 SORCS1 RBM39 KCNA1 SYT1 ZBTB20 SLC32A1 PTF1A SALL3 MBNL1 MBNL2 CCNL1 GABRA4 SIX1 FAM222A KCNMA1 ID3 AHDC1 ISL1 LRCH1 PPP1R1B ANK1 VCPIP1 ONECUT1 PITX2 APBB1 SHOX2 FGF14 ZXDC SGSM2 NKX2-2 PHYHIPL CLTC KCNH5 CCN2 GSC RRAGC PBX1 TMEM259 PAK3 BARHL1 PAH ESRRG CCDC178 C11orf87 NR2E1 AGAP3 SIX2 URI1 SIM1 TWIST1 ACADSB RAI2 STAG2 ZNF423 MGST1 CTNND2 FOXD1 DLG1 KLHL10 ZRANB1 LHFPL4 NRXN1 DAB1 GPC6 DPYD MAFB SCG3 MEGF11 LDB2 HOXB7 SMUG1 SPEN HAAO CEBPA ACIN1 PPFIA2 CLK1 DYSF LIN28B MECOM ZCCHC3 CNIH1 NXPH1 SLITRK1 ATRNL1 ZNF521 DNAJA4 ADGRB2 NFIA PRDM13 PCDH10 C1orf52 EBF2 PPP4R3A AP3B1 CRTAC1 RREB1 C10orf67 SLC12A5 SRSF3 ERF TTC34 HOXA3 RNF220 FGF5 TENT2 CKAP4 MYF6 TBX3 SKI POU3F2 GABRB1 ARIH2 DAB2 RAI1 MSI1 CSNK1D PPP2R2B TRA2B WNT1 SLC6A5 IRX5 CELF4 NSD3 CADM1 CACNA1D HSPA4L GABRA1 ZC3H11A PUM1 KCNN2 SP8 LIN28A TMEFF2 FOXP1 IGF2BP2 CLK3 MSMP PHACTR2 PITPNC1 CRH SEMA3A TBCA TTBK1 RSPO3 SFRP1 MRPS22 TBR1 CLPB TENM3 ATP5MC2 ZNF804A CADM2 IGSF9B ZNF503 DCLK1 SHISA9 IGF2BP1 RHCG PSAT1 OTP NPAS2 POU6F2 AKTIP PAX3 PPM1B MARCHF4 NTN1 TRIM9 FGFR2 MATK ZNF326 FBXL7 SLC25A14 GALNTL6 MCTP1 NEK7 SLC35F3 DRGX ATXN2L PTCHD4 CDK12 NFIX EN2 REV3L BHLHE22 SLF2 ZNF346 NKX1-2 NBEA TCF4 PTGER3 FOXL1 POGZ ANKRD52 INVS DSCAM CRIM1 SCRT2 SS18 SF3B1 TMTC2 SMARCC2 RB1 HSPA2 PURA KCNMB2 ASXL3 GBX2 OLFM3 FOXD2 ARHGEF10L KLHL14 POU4F3 PRDM8 CHD8 BCL11B SPSB4 KIF5A FGF8 KCNK3 LMX1A ELAVL1 FAF1 ELAVL2 BRMS1L DDX31 PRRC2C SOX4 GSX1 TENM2 ZNF827 EEF2K TENT5A PAX7 UBXN7 ZC3H3 NEUROD1 PKHD1 EXT1 BEND5 ARF6 ACSF3 ZIC5 HS6ST2 ONECUT2 VEGFA PRRX1 RBFOX1 CAMK2G NR4A2 LPP FOXA1 BDNF FGF18 LHX9 NRGN BCOR MAF GPR88 UNC13A ZIC2 KAZN PPP2R3A NKX1-1 UBIAD1 RALGAPA2 KCNA3 ADK FIGN NKX6-1 GRIN2B CDK5R2 BTBD3 ZFHX3 OSTM1 ZIC3 CACNA2D1 FBXW4 FOXN3 MSL2 PTCH1 EYA4 CLIC5 WNK1 VWC2 RIN2 MAPKAP1 ILK E2F3 C1QL1 RUNX1T1 PRRC2A DBX1 CREBZF EMID1 RASGRF1 ATG10 GRM7 FZD2 GREM1 SOX14 HHEX ZBTB7A MARCKS NOVA2 GRIN3A CETN3 PAX5 UNCX MSL3 KDM6A SEZ6 TEF ZFR FAXC FBXW2 ATF7 DNAH2 TSEN54 ESRP1 DACH1 OLIG2 CACNA1E HELT HS3ST3A1 WDR7 NEGR1 IER5L WDR59 LHFPL3 GLRA2 NEUROD2 PHOX2B CDK5RAP3 FRMD4A CHD7 VEZF1 TAC1 FOXP4 HIPK1 SMARCD3 HOXD10 CDX2 NUFIP2 ARK2C ZNF536 HCN1 C12orf42 SLC17A6 NRG3 ECPAS C1QL3 CPEB4 CNOT1 GPATCH2L MITF CTNNA2 CDH22 ASB18 ZNF407 WWOX CLINT1 CBLN1 ANGPT1 SLC25A21 ZFPM2 GDF6 TFAP2D MYSM1 NKX2-3 THRA HCRTR2 LRP4 PCDH8 NR2F2 PDZRN4 MDGA2 MKNK1 AATF FOXG1 ANO4
Column: 41598_2025_86705_MOESM2_ESM.xlsx-Skin_pos-Gene; 41598_2025_86705_MOESM2_ESM.xlsx-Skin_pos-SYMBOL

Genes (657): CLK3 ESRP1 PPM1B OTP NEK7 SLITRK5 RASAL2 EXT1 ACIN1 CCN2 TMEM182 ARF6 ARID1B IRS1 ZNF804A PVALB BARHL1 KCNN2 PPP1R1B ISL1 BEND5 CTNNA2 SGSM2 LPP SF3B1 ZBTB20 TMEFF2 MSMP ZCCHC3 CSNK1D TAC1 DPH6 WWOX MYCL FOXP1 SHOX2 MEF2C SOX5 HS3ST3A1 NOVA1 CDK12 SRRM2 HOXB7 OTX2 ZC3H11A DCLK1 BCL11A GRIN3A ADAMTS6 MYSM1 NEGR1 ATRNL1 GLRA1 PRRX1 ZNF536 KMT2E CCNL1 RBFOX1 CLIC5 C1QL3 KCNMA1 OLIG2 KCNK3 NFIB MSX1 ST18 RAB39B ARHGAP15 LRP4 ASXL3 KAZN EBF1 WDR82 LHFPL4 PRRC2A ADK HSPA4L NR2E1 SOX14 GLRA2 CLASRP TSHZ1 NR2F2 TSPAN9 NBEA ZNF407 ASIC2 TFAP2B PDE2A FGF8 KMT2D ACSF3 ZCWPW2 RAP2B ARHGEF6 SNRNP70 HES5 RRAGC ZNF423 GPATCH2L E2F8 PAX5 CLTC CCDC117 PTEN CELF4 AGAP3 FOXG1 PTCHD4 ETV1 FAF1 NPNT CLK1 THRA PCDH17 ACADSB RBM39 ZFHX4 CADM2 PTPRN2 NPAS3 RSPO3 TUBB3 EMID1 FOXA1 RC3H1 FBXW8 ADAMTS5 BTRC SCG3 RHCG MKNK1 RELN TRA2B POU4F3 PHACTR2 CSMD3 NOVA2 PITX2 DAB2 SPSB4 TLX1 AKAP6 NFIA TBC1D19 AUTS2 HOXB3 WDR59 CNTLN TMEM196 HSD17B12 BCOR MBNL1 MITF ASCC3 MAB21L2 ESRRG PTGER3 EPHA4 PNCK NKX2-3 FOXO4 DPYD MAPKAP1 NKX6-1 ASB18 FEZF2 SFSWAP DNAH2 REV3L RBM6 KCNA1 RASGRF1 SEZ6 ZFPM2 BCL11B FOXP4 BRWD3 FLT1 CACNA1D NUFIP2 SMG6 UBXN7 WDR7 GRM7 TRPM3 RSBN1 SIX2 CDIN1 SIX4 MYF6 MEX3A C11orf87 ZFR EBF2 CPEB4 RPS24 ARK2C ASAP1 FIGN CREBZF DACH1 C1QL1 ID3 POU3F2 FXR1 EEF2K TENM3 OSTM1 PLCB1 PAX2 CDX2 FGF18 ZSWIM6 IRX5 GPC6 APBA1 SPI1 TMEM178B TRIM9 PAH ZFHX3 ANK1 DSCAM VCPIP1 SLITRK1 FOXB1 NEUROD2 AKTIP BHLHE22 PHOX2B HECTD3 DENND1B TFAP2D CDH18 GRIA1 PAK3 RIN2 SLF2 FOXL1 FGFR2 UBE2Z CRTAC1 PBX1 GSC CDK5RAP3 TMEM121B MBD5 TMTC2 NFIX GRIN2B DIAPH1 SEMA5B HIPK1 SKOR2 ADGRB2 SALL1 SLC6A5 DOK6 IGSF9B DNAAF10 TBCA CHD8 LRMDA ZIC5 KCNMB2 ONECUT2 IRX1 TENT2 FOXA2 SP8 GABRA4 CHD7 DBX1 TBX3 ADRB1 HNRNPH3 ZIC3 NASP ELAVL4 TENM4 IER5L TBR1 BARHL2 CRH ANKRD52 RAI2 EVX2 TNRC6A E2F3 KIF5C ECPAS SLC25A14 C10orf67 CNOT1 LMX1A SCRT2 PRDM8 CRIM1 EN1 NKX1-2 ARHGEF1 NRXN1 NTN1 SOX4 FBXW4 SLC35F3 FAM53A NRGN FAM78B MEGF11 PAX7 NRN1 KCTD15 DCC ATP5MC2 SF1 SLC32A1 HOXA3 ANGPT1 SKOR1 PTF1A CADM1 INVS SKI EYA4 BDNF HDAC8 TFAP2A CETN3 PTCH1 GALNTL6 PAIP2 ZNF827 MARK2 DPCD ROBO1 FGF13 OLIG3 PDZRN4 BRD2 WNT1 KIF5A PURA ZRANB1 GRM4 SFRP1 ZNF326 KCNA3 DYRK1B PPP2R2B FOXN3 PBX3 SEMA3A SMUG1 POGZ ZNF521 LMO1 NKX2-2 KCNJ9 ZEB2 SLC39A14 SYT1 PRDM16 RBM14-RBM4 SLC12A5 EFNA5 NR4A2 PKNOX2 EOMES ELAVL2 TP63 CTAGE1 CBLN1 HGF SMAD2 U2AF2 GBX2 ATF7 EPHA3 KLHL14 HMX2 LHX9 CDH8 EN2 TLX3 SYPL2 PRDM12 ZBTB7A DDX17 TLE3 PPFIA2 PRRC2C PHYHIPL LIN54 LTBP3 PPP2R5A CASZ1 RIMS1 XPO1 SMARCD3 PKHD1 TENM2 KLF5 WNK1 NPEPPS RARA CNPY2 ZNF503 CTNND2 TWIST1 ZBTB34 LBH RNF220 LDB2 WWP2 SALL3 R3HCC1L CAMK2G TMEM259 PRRT1 PDLIM5 MRPS22 TENT5A CITED1 HCN1 FAM222A CDH22 PRKD1 MTA1 ERI3 NEUROD1 RERE FGF14 APBB1 SLC25A21 PCDH7 ZNF608 SIX3 HHEX CHSY3 ATG10 GATA4 EFNB1 POU4F2 RREB1 SPRY4 NR5A1 SIX1 DMBX1 CACNA2D1 UBIAD1 KALRN ESRRB CKAP4 ZNF462 DLX1 RUNX1T1 HCRTR2 CLINT1 HOXD3 CACNA1E TSEN54 HAAO ELAVL1 AP3B1 SP9 HNRNPH1 MSL2 CCDC178 RAPGEF4 GRIA3 MDGA2 LHX8 LRP1B CELF2 PAX6 TBX18 POU3F3 RB1 KDM6A LIN28B UNCX MARCHF4 BRMS1L KCNH7 RSRC1 GSX1 LMO4 AHDC1 MEIS1 DHX15 PRKCE ATXN2L RAI1 TBX4 NSD3 TPTEP2-CSNK1E SRRM1 GAP43 INSM1 FRMD4A OLFM3 KCNH5 SRSF3 HS6ST3 MAF HOXD11 ACTN4 MSI2 GDF6 PCDH10 MGST1 SPEN BTBD3 ARIH2 POU6F2 HSPA2 POLDIP2 DCDC1 NXPH1 MAP2K5 PPP4R3A NRG3 UNC13A TTBK1 TRA2A NOL4 ZIC4 NALF1 DLG1 STX8 PAX8 BCL9L NPAS2 LMX1B GABRA1 MPPED2 PPP1R9A HNRNPC FOXD1 GPAT3 PUF60 PSAT1 VEZF1 GPR88 LHFPL3 C1orf52 HNRNPM ADGRB3 CELF6 SHISA9 KCNJ3 FZD2 RAB11A JADE1 CACNG2 FGF5 TWIST2 EBF3 EEF1A2 TCERG1 SPOPL DRGX POU3F1 DAB1 VEGFA NR2F1 HELT GREM1 FAXC MECOM SLC17A6 KLHL10 ARX PRDM13 STAG2 AIM2 ARHGEF10L PCDH8 NHLH2 ADGRB1 VWC2 ARGLU1 CA10 RNF150 GABRB1 IGF2BP2 ZXDC CNIH1 SMARCC2 SRSF11 HTR1B MSI1 C16orf78 SORCS1 LIN28A UNC79 FOXD2 MBNL2 NPAS4 SOX6 PPP2R3A CPLX2 TEF SHC3 PUM1 MARCKS MATK AATF NKX1-1 CLPB PAX3 ZFP36L1 LRFN5 LRCH1 VPS13D FBXL7 SS18 SLC4A10 PI4KB DDX31 CDK5R2 DYSF YWHAG ILK HOXD10 URI1 EFNB2 XKR6 ZC3H3 ONECUT1 RBM27 ANO4 NKX2-8 IGF2BP1 FBXW2 TTC34 MAFB SIM1 HS6ST2 MSL3 MCTP1 ZNF346 DLGAP3 ZIC2 CEBPA PITPNC1 PDE3A PTBP1 MEIS2 RALGAPA2 C12orf42 DNAJA4 ERF TCF4 KPNA3
Column: 41598_2025_86705_MOESM2_ESM.xlsx-Skin_pos-ENSEMBL

Genes (771): PPP6R3 EWSR1 MRTFB CLVS1 RCN1 MAGI2 ARID5B SUGCT BACH2 FURIN AJAP1 UBE2Q1 PRKG2 ADGRL3 RARG SRF L3MBTL1 MAPK4 NEK6 TRPS1 SYT6 PLD3 SF1 LCORL SPEG CCDC85A PTCH1 ERBB4 ZNF385B STXBP6 FZD2 HOXB3 FMN1 CDK12 SYNPO CADM2 DAB1 ATXN2 POLA1 ARHGEF9 SHOX2 NOG USH2A CCDC178 CELF4 PCDH9 KAT5 EBF2 MRPL28 CACNB1 GLP1R TFAP2A PHLDA1 CACNA1E CTNNA3 SAMD9 NUF2 OTOF OTUD7B TNRC6A BAZ2A RORA SCRT1 FGF8 SLC44A2 HECW2 KCNH5 ZBTB16 KCND3 PTBP3 TRPM3 CSMD3 NCOA5 ZNF267 MAPRE3 CCSER2 LRRC4C C16orf82 RGS6 SEMA3D ETV6 TMEM161B TCF7L2 DENND1A PTPRD KCNH7 STC1 UBTF ATXN7L3 PRMT3 FBXW11 PKNOX2 SCN2A ONECUT2 KCTD15 SLC6A9 OLFM1 KIT LYSMD4 RUNX1T1 NCAM1 RYR2 DLGAP4 TENM3 FOXP2 GRIK3 TLE1 MYOF GRM8 NRXN2 SMARCA2 SCRT2 PCBP2 CYP7B1 ZNF618 CELSR3 CACNA1G TIFAB THRA TAOK3 DPP4 SSTR2 DIAPH3 NR2C2 SOX14 DCDC1 PC NEUROD6 EHMT2 ACTN1 SPOCK2 SPR BCL11B AUTS2 NRCAM ZNF536 TNIK GALNT5 GALNT13 EPHA4 ZFHX3 APOB PPP1R1B PARD3B CDH6 ARAP3 KALRN PPP1R9B ASIC4 POU2F1 SP6 ACIN1 PSAT1 SCN3A KCNIP4 PRDM16 ARHGAP15 SELENOT OSBP2 UPF1 NANOS3 NFIB PRDM13 SLC35F3 GRM4 RANBP17 CDH8 HNRNPH3 KIRREL3 KANK4 RPS6KC1 GRIN3A CFDP1 SON HIVEP3 BAHCC1 NTRK2 NR5A2 AFF2 DCAF8 PDCD6IP CACNA1C ARRDC3 AR CACNA1A CASZ1 KLHL28 EDA CMC1 C12orf42 CCNT2 SEPTIN3 SORL1 BCOR SLF2 DICER1 CSMD2 NKX6-1 SMG6 CLINT1 RBFOX1 TMEM164 MAT2B SMARCC2 ZFHX4 OLFM4 MECOM VPS13D CUX1 NUP58 SPRED2 DNM1 CLTA INSC PKHD1 PRPS1L1 KIF5A SYMPK RUNDC3A SUPT6H PHF12 VSTM2A MAP2 SMIM21 POU6F2 ZBTB20 REEP2 KCNU1 ARL15 ZDHHC14 NCOA2 HGF EPN3 NCKAP5L GABRB3 XPO7 SKAP1 KMT2D MBD6 GABRA3 IL20RB ZMIZ1 WDR72 MARCHF3 CTDSPL VAC14 CMIP RRAGC AGO4 ZNF18 EFNB1 CYFIP2 NOL4 WASF2 SRCAP NAV3 DGKI PTPRT BICDL1 APBA1 SKAP2 DOCK10 HOXB7 GRIA2 GPAT3 MSTN ANKRD52 GRIA3 ANKS1B BRINP1 CORO1A FGF14 RFX4 ADGRL4 GATAD2B RAB28 TPBGL DLK1 RAD50 SCUBE1 FAT3 NACC2 HAND1 DAB2IP ABCB4 RBFOX3 MAPKAP1 TSPAN15 ZNF521 RALGAPA1 TCF20 GOT2 IL1RAPL2 TTN FRYL SPI1 UBR4 TCF7 VRK1 CYP26B1 CDIN1 FOXP4 USP27X NDST4 HDAC5 AHCYL1 PRUNE2 KIRREL1 GGCX CDH7 TLE3 PUM2 XYLT1 FHL1 CTNNB1 POU3F4 EDEM3 KCNMA1 DYNC1I2 CHD3 HNRNPD DYSF ANO4 PCDH1 SHANK1 PRKD1 SMARCA4 ARPP21 IDH3A HNRNPL EFNA3 GPR61 AHDC1 PLPPR1 FAM78B DSCAM FRMPD3 PCDH8 TMEM178B GBF1 TSHZ3 PRKCB MMP2 RBM46 OGDHL MLLT3 POU2F2 NBEA ANK2 HDAC9 KDM2A PTPN6 TUBGCP4 ADCY6 SMAD2 UNCX CADM1 CDCA7 U2AF2 BNC2 URI1 SND1 DDX5 HOXB6 MEIS1 CACNA1D ZIC5 PHACTR3 RNF220 TMEM63B HOXD3 SYT7 MSH2 CDH23 VAX1 SYNGAP1 VCL NOVA1 DYNC1I1 DAND5 EPHB1 DLL4 BCAS3 PEX14 SFMBT2 KIF12 NAV2 IFIH1 FGF9 CDYL2 LDB3 ZNF827 ANKRD44 ANKFN1 ANAPC10 IGF1 SMIM29 ZIC3 MAML3 FLI1 TBX3 DPF1 GPR137 SGCZ ELAVL4 SMAD4 DACH1 TCERG1 PHOX2B DPCD GRIK5 FRMD5 ESYT1 PAX2 FERD3L LHX9 CNTFR IL1RAPL1 TBX18 LMBR1L SULF1 CNIH2 NTRK3 ZFPM2 UNC79 SORCS1 GRB14 GRIN2B PRR29 ST18 SLC2A1 ATP2B2 TBCA LRBA CELF1 SLIT2 EIF5 ONECUT1 CHD4 FRS2 LRFN5 DNAJC14 SETD1A SPAG17 SCN5A EBF1 WNT1 SOX5 PTGS1 BRD1 NUP93 FAF1 IL18BP MRM1 SRA1 NXPH1 CDK6 FAM222B PLP1 MAFB SATB1 KLHL14 MBNL2 RARA DUSP7 TNR RYBP PIANP ZNF423 OPCML LSAMP SMURF2 GSE1 GBA3 NFIX RALY GTPBP2 ZNF608 CHPF2 SATB2 ELFN2 KCNK3 LHX4 SORCS3 FLOT2 DHX8 SLC25A21 XKR6 WNT7A LARP1 TMEFF2 CDKN3 PFDN6 IKZF1 MMP16 MEF2D DAG1 MAP3K7 PAX7 NRG2 MYT1L OSTM1 CELF5 ARHGAP18 NTM RAD51B MYCN CAMK2G SMUG1 CDK16 KCNQ1 ADGRV1 TBC1D5 EIF4G2 PEX2 ESRRA GABRB2 PMP22 ERCC1 PRR7 GRIA1 KCNC4 ESRRG ACTRT2 YPEL3 STAC3 SCN8A KCNH8 ERG GORAB ZBTB18 ZBTB47 LMX1B ZBTB43 RYR3 ZFTA KLHL29 PPARGC1A PEBP4 CDH11 FMC1-LUC7L2 CELF3 MSX2 ZIC4 MBNL1 LRP5 KCNJ4 IQSEC2 TMCO5A SLITRK3 ZNF106 RAB11FIP2 CHN1 HABP2 NUP214 IGSF9B ANO3 FIGN ASB11 GRIK2 TLE4 MTF1 PABPC4 ANKRD28 FBXL19 RNF44 CELF2 SPATS1 GAS1 COLQ GPAT4 ASXL3 MPPED2 ZNF219 ARK2C CAMTA1 KCNQ4 IRX1 SIK3 TCF4 TENM4 OTX2 SGIP1 BCL11A ADGRB3 STX1B DSCAML1 LRMDA FOXP1 COL16A1 GRIN2A MYH7B GRM7 IKZF2 GLIS3 KDM6B SAMD5 LHX2 STAC KCNN1 PRDM6 PUM1 FBXL16 NPR2 SLCO1C1 C16orf78 GRID2 MAP4 SP7 FBN2 FGFR1 MEX3B AGBL4 PBX3 MEF2C NEUROD2 EYA4 DAPK1 CLNK DLK2 CHD5 LRRC3B DMD S1PR3 NLGN3 EPHA5 NAA15 ADAM22 CD248 FBLN1 SHC1 BRPF3 SMYD2 SPRED3 IQSEC3 PPARGC1B PCSK5 SLIT1 TMEM184B FGF11 VRK2 NNMT RGS7 ITPRID1 DDOST FAM204A ARID1A GNAO1 WNT11 MDK BABAM2 FAP NRXN1 SRXN1 BTRC DLGAP3 SUSD4 HNRNPK BAG6 ZNF574 RFX1 SCOC MSL1 UBE2O CDK14 GLI3 MYL6B TEAD1 ANGPT1 RFPL4B NR3C2 VWC2L NPTN RBMS3 ACVR2A CALCOCO1 SCUBE3 BRSK2 FGF5 NTNG1 GLCCI1 SKOR1 PAH ZNF362 ISL1 TRIO DES IRX6 OGT WNT10B UNC5C EPC2 CLSTN3 EPHA7 CADPS ZMYM4 BRINP3 VIL1 CADPS2 GRK2 NPAS3 SNX17 UNC5D NELL1 CHRDL1 FOXO6 DMBX1 BMP4 SHMT2 PPFIA2 RARB MXI1 LMO3 SIM1 FBXW7 NLGN2 PROX1 ASIC2 MEIOC RAI1 CXXC5 NFIA UNC80 PCDH17 MEIS2 ERI3 FOXD2 MZT1 TLNRD1 ETV1 PTPN5 NOL4L POU3F2 BEGAIN APBB1 RIMS1 JAG1 MRPS28 SLC24A2 CDK5R1 ADCY4 ZNF385D ZEB2 IRX3 DOCK3 DCLK1 TLN1 ARID1B HTR2C NFASC EBF3 TBC1D19 GMPPA FAM222A LRP1B CUX2 NRP2 PHC2 NLGN1 TSHZ2 ERC2 GRIA4 CC2D2A CTNNA2 PSD KCNIP1 MSI1 GPD2 DOC2A ADCY5 SGK1
Column: 41598_2025_86705_MOESM2_ESM.xlsx-Skin_neg-Gene; 41598_2025_86705_MOESM2_ESM.xlsx-Skin_neg-SYMBOL

Genes (772): NNMT TBX3 RANBP17 APBB1 SPATS1 RFX1 NEK6 FAM204A ARID5B SMG6 POU2F2 GPR137 ZBTB43 ELFN2 U2AF2 SETD1A SPRED2 COLQ NOL4L S1PR3 SGCZ CELF5 EPC2 MYCN TAOK3 AHDC1 NPAS3 ZNF827 BRPF3 RRAGC GPD2 MBNL1 SON KCNH7 SATB1 PHLDA1 THRA NOVA1 ERG CUX1 NEUROD2 SKOR1 PAX7 PPP6R3 MRPS28 TMEM164 HGF FAF1 BCL11B GRK2 RFPL4B SFMBT2 FOXD2 ZNF219 IQSEC3 ANO3 KCNN1 ANAPC10 GPR61 STC1 DLL4 GRM7 SYMPK TLE4 EFNA3 CMC1 OPCML SKAP1 ZNF362 MEX3B PAX2 CDK14 CHD5 NLGN1 TMEFF2 FLI1 KLHL29 BTRC CDKN3 RARA PRKG2 SCUBE1 DDOST ELAVL4 SPRED3 SND1 DNM1 CALCOCO1 ONECUT2 SUPT6H RPS6KC1 OGT MEIS2 EBF2 VWC2L LMBR1L ST18 KCNJ4 NTM FURIN DYNC1I1 SLC44A2 CTNNA3 CELSR3 PCBP2 LHX2 FGF9 SMARCC2 CDH23 PRMT3 ZBTB20 ARHGEF9 SHC1 TMEM178B KAT5 ZIC5 KCNH5 DDX5 KCND3 ZFHX3 SORL1 SLC2A1 XKR6 PARD3B ZNF608 CDK16 NPTN STX1B VRK2 NAV2 NCKAP5L ANK2 NTRK3 SNX17 UPF1 OTOF ZBTB18 NR2C2 CDH7 CYP26B1 IL1RAPL2 L3MBTL1 MEIS1 MEF2C CFDP1 STAC DNAJC14 IDH3A FAM222B KCNK3 SMURF2 HABP2 MRTFB AGO4 TTN AGBL4 IL20RB FBLN1 TCERG1 MZT1 DAG1 SSTR2 PTPN5 ANKRD28 MPPED2 CNTFR TUBGCP4 APOB MXI1 ANO4 ADGRV1 GTPBP2 USH2A ZDHHC14 ERI3 AJAP1 NCOA5 RCN1 PHOX2B NLGN2 TMEM184B FBXW7 SUSD4 PPARGC1B BAG6 FAM78B RAI1 DSCAML1 MYOF CDH8 GRIK5 ANGPT1 XYLT1 MSTN ARHGEF1 NFASC ADGRL3 ARID1A GRB14 ZBTB16 NEUROD6 BAZ2A DMD ZNF521 AFF2 SMARCA2 HNRNPL SCN8A TLE1 SLIT2 DAND5 LRRC3B TNRC6A RYR2 PTCH1 ACTN1 MAGI2 AUTS2 NAA15 TSPAN15 VPS13D GLCCI1 FOXP2 TENM3 NRP2 LRP5 CADPS SLC25A21 BEGAIN CC2D2A KCNQ1 ARHGAP15 KCNU1 SHANK1 ASXL3 GRIA1 MAPRE3 CCDC85A URI1 GRIK3 CHPF2 BNC2 EWSR1 CXXC5 NFIB GABRB2 IFIH1 CACNA1D MEIOC BCL11A GABRB3 TCF20 AR PSAT1 SYT6 CHN1 TMCO5A ZIC3 GMPPA SRF RBMS3 TRPS1 NFIA ONECUT1 MEF2D ADGRL4 MECOM FAP GRIA3 DLK1 ARAP3 SCN5A SMIM21 MRPL28 ARID1B PLPPR1 GATAD2B NCAM1 IL18BP RALGAPA1 KCTD15 ZNF18 CDH6 RNF220 KCNIP1 PHC2 FGF5 RUNDC3A ARHGAP18 MMP16 MBD6 SLC24A2 LRFN5 TBCA CDK5R1 GORAB DENND1A FBXW11 DSCAM NXPH1 IRX1 ADGRB3 PRKD1 DES WDR72 PUM2 UBTF LRRC4C DACH1 ARL15 HOXB3 NR5A2 KMT2D RGS6 ANKFN1 DOCK10 CLNK BABAM2 POU2F1 GRIK2 BRD1 TCF7L2 C16orf78 HOXB7 UNC5D PLP1 ISL1 CELF1 FMC1-LUC7L2 PDCD6IP CCNT2 GOT2 PEBP4 PMP22 CTDSPL ZMIZ1 SLCO1C1 HAND1 KANK4 FBXL19 GRIA4 CLSTN3 PPARGC1A PPP1R9B KCNIP4 LYSMD4 ZFTA ANKRD44 SAMD5 RBM46 MARCHF3 EYA4 SMIM29 PRDM6 SIK3 SGIP1 NDST4 ZFPM2 WNT1 CDYL2 EBF1 CAMTA1 TRPM3 NUP93 VRK1 ETV1 DMBX1 SGK1 GNAO1 SATB2 NOG TNIK OTUD7B FAT3 CDK6 PRKCB GALNT5 BRSK2 NRXN1 FRS2 TCF7 OLFM4 FGFR1 FMN1 PUM1 DOC2A SMARCA4 GRM8 CD248 UBR4 TSHZ2 MAFB SMAD4 ZNF423 NANOS3 WNT7A SEPTIN3 IGSF9B NTNG1 IQSEC2 EDEM3 LHX4 SUGCT SORCS3 ATXN2 BCOR KIRREL1 GRIA2 HOXB6 RUNX1T1 SPR CMIP MAPK4 DCDC1 LARP1 NR3C2 SKAP2 EPHB1 CDIN1 CLTA ERBB4 GRIN3A KCNH8 POU6F2 WASF2 PCDH8 SCN2A ARPP21 POU3F4 DIAPH3 EDA KCNMA1 COL16A1 VAX1 SRXN1 IGF1 NELL1 CDK12 PCDH17 DAB2IP KDM2A MLLT3 UBE2O FGF8 PHACTR3 RORA POU3F2 CACNA1E FBN2 CASZ1 AHCYL1 STAC3 C12orf42 YPEL3 C16orf82 RARG KCNQ4 SULF1 LMO3 SPOCK2 MBNL2 HDAC9 PTPRD SLC6A9 CACNA1C CLINT1 CDH11 PROX1 DUSP7 MYL6B DLK2 DPCD GBA3 PHF12 BRINP3 ADAM22 EIF5 CYP7B1 SLC35F3 PRDM16 DGKI BICDL1 KLHL14 OLFM1 MYT1L LRBA ETV6 VSTM2A CHD4 GRID2 ADCY4 CNIH2 RBFOX3 SOX5 CACNB1 INSC GRIN2A SPI1 PRUNE2 CAMK2G NAV3 DAPK1 SP7 CSMD2 LHX9 WNT11 TRIO RYBP MMP2 HIVEP3 XPO7 DPP4 GABRA3 SMAD2 ITPRID1 RAB28 FRMPD3 NACC2 DLGAP3 CACNA1A UNC79 PRR7 ATXN7L3 KDM6B TFAP2A DYNC1I2 BRINP1 PIANP WNT10B GSE1 PSD MTF1 ARK2C ACIN1 RFX4 SF1 CADM2 CTNNA2 DCLK1 CSMD3 NUP58 DHX8 KIT MYH7B MAP3K7 MRM1 PTGS1 GLP1R SCRT1 CHRDL1 NBEA SCOC NTRK2 GLIS3 ZNF385D ANKRD52 OTX2 SCUBE3 PEX14 PRPS1L1 ASIC4 ESRRG STXBP6 UBE2Q1 CADPS2 LCORL TENM4 VAC14 KCNC4 HNRNPH3 ACTRT2 TLE3 IRX3 UNCX FOXP4 PPP1R1B CTNNB1 TEAD1 LDB3 IRX6 MSL1 OGDHL RBFOX1 CELF2 TIFAB HNRNPD RAD51B EIF4G2 PCSK5 SRCAP SPEG LMX1B TCF4 ADCY6 HOXD3 EPN3 SHMT2 POLA1 DYSF CHD3 ARRDC3 HTR2C GRIN2B PAH TNR MSH2 SRA1 SP6 SOX14 KIRREL3 NLGN3 ZFHX4 DOCK3 FGF14 PBX3 SELENOT BAHCC1 EPHA4 PTBP3 HECW2 MAT2B RAB11FIP2 FLOT2 GRM4 FGF11 PABPC4 LRMDA TSHZ3 CELF3 ZIC4 TPBGL MDK ANKS1B MSI1 DCAF8 NPR2 CADM1 NUF2 NOL4 ZMYM4 CLVS1 FOXO6 EBF3 MAP2 RYR3 NRG2 APBA1 SHOX2 PKNOX2 OSTM1 IKZF2 SCN3A SLF2 EHMT2 BCAS3 RALY FERD3L TBC1D19 CCSER2 TMEM161B CCDC178 GBF1 GPAT3 IKZF1 MAPKAP1 EPHA7 ERC2 SEMA3D ZNF106 SIM1 EPHA5 GGCX KLHL28 FZD2 ACVR2A BACH2 ZNF385B ZNF574 MAML3 RIMS1 ESRRA GLI3 SMUG1 NUP214 PCDH9 PRDM13 PPFIA2 TLNRD1 SYNPO MAP4 FAM222A KIF5A FIGN PFDN6 RAD50 LSAMP SPAG17 SLIT1 VCL FRYL NRXN2 PC PCDH1 NFIX DICER1 ZNF536 RARB SORCS1 ATP2B2 ZEB2 SLITRK3 ZNF618 TMEM63B MSX2 VIL1 BMP4 TBX18 ZBTB47 HNRNPK FHL1 FRMD5 SYNGAP1 KIF12 ASB11 ERCC1 EFNB1 PTPN6 PTPRT ADCY5 DLGAP4 ABCB4 SMYD2 KALRN ASIC2 CACNA1G RGS7 PRR29 PKHD1 DPF1 PLD3 DAB1 PEX2 FOXP1 UNC80 USP27X SYT7 OSBP2 CELF4 NKX6-1 TBC1D5 NRCAM ESYT1 GAS1 NCOA2 HDAC5 SCRT2 GPAT4 ZNF267 LOC124906010 UNC5C SAMD9 RNF44 FBXL16 IL1RAPL1 CORO1A LRP1B TLN1 REEP2 CDCA7 CYFIP2 CUX2 JAG1
Column: 41598_2025_86705_MOESM2_ESM.xlsx-Skin_neg-ENSEMBL

Genes (475): TMEM164 SIX3 GATA3 PRDM13 KCNJ4 VRK1 DIAPH2 PHF6 UXT COX10 LAS1L MMGT1 POLA1 HTR2C ZEB2 NEUROG1 CACNA1E DRGX CDK5R1 BCAS3 GRIA2 CERCAM AP1S2 ADGRG2 RBBP7 RAI2 DSCAML1 FMR1 DLG3 ARHGEF6 DNMT3A PIPOX IRX3 GPATCH2L HS3ST4 ELK1 SLC9A6 SH3KBP1 BMP4 CDK16 ISL1 ZNF711 TSPAN6 ZIC3 SRRM3 TACC3 C11orf87 CUL4B PTCHD1 KCTD1 SHISA6 DUSP7 USP27X OTUD5 ARHGEF9 APBA1 SORL1 ATP2B3 PJA1 CXorf38 GPR101 WNK3 SLIT3 LPAR4 TNMD CACNG2 PMFBP1 ZNF200 GTF2E2 WDR41 ZNF263 MBNL1 MAML3 NHS RNF220 SMARCA1 PAK3 GMPPA EBF3 ST18 HHEX CACNA1C FOXO6 NEUROD2 AMMECR1 SEZ6 TBC1D8B ZNF536 EDA2R FOXL1 RRAGA MID2 MAPK10 ZBTB20 FGD1 NRK SMC1A CTNNA3 TBR1 MYF5 PDE6D TWIST2 WDR13 KLHL13 KCNA3 INSM1 HS6ST2 PRKCG POU3F2 GABRE HCFC1 CELF4 RBM3 NLGN3 RBM10 CELF3 ARHGAP6 ZNF644 TMEM35A PITX2 DDX3X ANXA1 REPS2 UTY TCF4 HOXC5 TAB3 INTS6L IL1RAPL2 LMO3 AFG1L SOX3 CASZ1 PLEKHG5 ATP11C MED12 ESYT1 SLC16A2 TSC22D3 KCTD2 SSH2 CUX2 CDH13 FRMD7 KCNS1 DBX1 MEF2D GABRA3 PPP1R3F EFNB1 LDB2 STAG2 RRAGB BMX SIM1 OPHN1 ATP5MC2 ONECUT1 DAB2IP NHLH2 CDX2 SYTL4 NLGN2 MORC4 CACNA2D2 ESX1 SLC6A8 TPM1 ZIC5 OTX2 HCRTR1 RHOJ PTF1A RPS6KA3 SOX14 CNNM2 MAX ROBO3 CADPS2 HDAC8 NCR2 TENM1 NMT1 PRPF39 PAPPA2 ARHGAP36 IQSEC1 FAM222A FHL1 FMR1NB POU3F4 IL1RAPL1 ZFHX3 ARHGEF25 SLITRK4 FGF13 USP9X HAND1 OGT FAXC GPR173 NKX2-3 GLRA2 NKX6-1 KCNG3 FZD7 SHMT2 CNTFR SPDYA HUWE1 CADPS CNKSR2 NRXN2 GDF11 PRKD1 PAPOLA ADRB1 BTBD3 STAC3 FZD2 CNTN6 LHX2 TRPC5 SP7 GPR50 PAX5 TBCA HSPA2 GAS1 TLE3 ZNF280D TAF1 SHOX2 PABPC1 SAT1 VSX2 FRMPD4 SLITRK1 LRRC73 PTPRN2 EPHA8 LRCH2 HOXA3 ZMYM3 OSTM1 EEF1AKMT4-ECE2 ELF4 XKR6 C1QL1 ZDHHC15 TFE3 DKC1 FOXA1 PFKFB1 HNF1B CACNA1G PEBP4 TTBK1 KIF4A CHIC1 BCL11A CCDC178 NR2F1 NHSL2 SLC6A5 EDA CSF3R NOG PCDH19 TWIST1 MPPED2 PNCK RARB PAX6 LHX9 NALF2 PORCN HNRNPH2 SGSM2 FAM199X POU6F2 SKIDA1 MSI1 NKRF GJB1 KIF5A SCRT1 MED14 SOX13 SHROOM4 TMEM114 AR SKAP1 NFIA CASK ADGRB3 BCORL1 DNAH2 ALG13 RPL36A-HNRNPH2 CD40LG MSL3 CHRDL1 MECP2 SP8 BCLAF3 CALCOCO1 COL4A5 STX8 ASIC2 MAMLD1 FRMPD3 PCDH1 RAP2C ENOX2 RGS6 FGF14 KDM6A SUPT20HL2 DMD AMOT BRS3 NPAS3 FGF16 EVX2 RBM41 LGI1 LIN7A RANBP6 SNCB RUNX1T1 BTK BARHL2 KDM5D DCX ACTL7A ITGB1BP2 WNT1 GNAO1 FGF8 CACNA1S KDM5C TSPYL2 SPATA18 FOXO4 KCND1 TTC6 CSTF2 MAGED1 BCOR FOXG1 PMP22 NR2E1 FOXP3 ATP2B2 GDAP1 HDX PHF8 PAX2 ZDHHC9 GPC4 NR0B1 GPC3 LRMDA POC1B PLP1 RAB39B HAS2 SIX1 PRKCE SLITRK2 TMEM198 ACTL7B AIM2 IDS ZNF157 GRIA3 PABIR2 ZNF185 TCF7L2 NDP TSPAN7 MTM1 DAGLA NONO TFAP2B ATP5MC3 RANBP17 HOXD3 TBX15 BCAR3 ACTR3B HNRNPH1 RBMX RAB9B HOXC4 CITED1 SYN1 MID1 PRPS1 TRIB2 MOSPD1 HOXB6 SLF2 SS18 KLHL15 THOC2 ELAVL2 PPP1R1B DRP2 FGF12 LAMP2 GSX1 DACH2 ARX DLG2 OTP PCYT1B IRAK1 ONECUT2 SLC25A14 URI1 PTPRD PHEX ZIC2 KCNQ4 HOXB7 RBM19 EXOC5 JADE3 GRPR SKOR1 XKRX PLAC1 PAX7 HOXA10 UNCX MAGED2 PAH POU3F3 GNAS DMBX1 LNPK IQSEC2 VAX1 GRIN2B TCEAL8 SALL3 ZMYND15 DOCK11 RRAS PSME3 ASIC4 STMN2 SPRED3 BRWD3 GPM6B ZC3H12B GK POU4F2 CDKL5 TRIM71 EN1 MAGI1 SOBP DNAJC22 ZNF638 ASB11 FIGN AFF2 NKX2-2 IVNS1ABP PAX3 PSAT1 CLCN5
Column: 41598_2025_86705_MOESM2_ESM.xlsx-EWAS_of_Female-Gene; 41598_2025_86705_MOESM2_ESM.xlsx-EWAS_of_Female-SYMBOL

Genes (476): JADE3 CNKSR2 MPPED2 LRMDA HHEX ARHGEF6 HNRNPH1 RGS6 BCLAF3 GRPR NHS REPS2 TLE3 DMBX1 DRGX HS3ST4 NKX2-3 EXOC5 NLGN2 PRPF39 NR2F1 APBA1 CASZ1 NCR2 LOC124906010 SYTL4 MOSPD1 SPDYA CTNNA3 HOXC4 PRKCG TCF7L2 SLC6A5 GRIN2B NLGN3 RNF220 ADGRB3 SKAP1 LDB2 LMO3 PCDH19 PMFBP1 ADRB1 SPRED3 ZIC5 LNPK MSL3 TAB3 DRP2 FZD2 BTK RBM10 FOXP3 ZC3H12B ARHGEF9 GRIA3 PTPRD GPATCH2L NPAS3 MMGT1 VAX1 RBMX GDAP1 TRIM71 ZNF644 CCDC178 ACTR3B SLITRK4 FOXO4 DNAJC22 CASK SH3KBP1 FHL1 CACNA1C RANBP17 HAND1 CDK16 STX8 MED12 PLAC1 LGI1 ENOX2 RRAGB GJB1 ZIC2 BCL11A ELAVL2 CERCAM ANXA1 CSTF2 HUWE1 IVNS1ABP ONECUT1 GPR101 WDR13 FZD7 MAGED2 TRIB2 IL1RAPL1 TMEM198 DIAPH2 BCAR3 KLHL13 GSX1 AFG1L GRIA2 HNRNPH2 CDKL5 POU4F2 EDA2R TCEAL8 ASB11 ATP2B2 GAS1 PFKFB1 PDE6D GDF11 IRX3 TMEM35A AR C11orf87 PTPRN2 TSC22D3 CSF3R CUX2 PTCHD1 MEF2D TCF4 SNCB SLIT3 ST18 KCNJ4 TBC1D8B RUNX1T1 TRPC5 DAGLA GPR173 ZNF638 MAMLD1 PAX6 MTM1 NR2E1 IDS SKIDA1 LPAR4 POC1B RBM19 IQSEC2 OTX2 USP9X ASIC4 XKRX DSCAML1 CACNG2 BMP4 STAC3 SMC1A SLITRK1 RRAGA RPS6KA3 ELK1 AIM2 SORL1 CD40LG PPP1R1B UXT XKR6 GPM6B CELF3 CALCOCO1 SS18 FGF13 RHOJ OTUD5 GNAS UNCX SP8 SIX1 LHX9 INSM1 SRRM3 SLITRK2 ARHGEF1 TACC3 EN1 C1QL1 DUSP7 LAMP2 KCND1 MID1 ARHGAP6 STAG2 CDH13 ZFHX3 GPR50 GABRE WNT1 SLC25A14 ARHGEF25 TFAP2B ZDHHC15 PPP1R3F PAX2 CHIC1 CNTFR NONO MBNL1 FMR1NB SP7 PABPC1 SSH2 TAF1 KDM5C KDM5D DLG2 EFNB1 ESYT1 PRDM13 AMMECR1 ATP11C ZNF536 KCNG3 KDM6A RANBP6 PHEX DCX SOX14 PAX5 SEZ6 SOX3 BRWD3 TTBK1 HOXC5 SOX13 CELF4 IRAK1 VSX2 FAM222A CITED1 TMEM114 GPC4 DNMT3A CUL4B HTR2C SHROOM4 PAK3 SKOR1 CHRDL1 EBF3 NRXN2 PRPS1 PIPOX HNF1B CDX2 RAB39B CLCN5 KCNQ4 FGF16 PABIR2 PNCK HOXB7 LAS1L EDA POU3F2 LHX2 EVX2 SLC16A2 DAB2IP MAPK10 HOXA3 BCOR BCAS3 MID2 POU6F2 KIF5A HAS2 PMP22 LRRC73 DNAH2 THOC2 MAX BCORL1 AFF2 NALF2 GABRA3 POLA1 DBX1 PRKD1 GK RRAS WNK3 ZNF711 SGSM2 MECP2 URI1 FAM199X MSI1 ZNF185 SPATA18 GNAO1 FRMD7 TENM1 GPC3 PSAT1 COX10 KCNA3 HCRTR1 OGT IL1RAPL2 FGF14 RAB9B TTC6 TBX15 PLEKHG5 MED14 POU3F4 ARHGAP36 TNMD HSPA2 PAPOLA ROBO3 CDK5R1 FOXO6 RPL36A-HNRNPH2 DDX3X FAXC ZMYM3 HOXD3 SIX3 ZIC3 NKX2-2 AP1S2 CACNA1E PAH CACNA1S ZNF200 PLP1 GLRA2 KLHL15 LIN7A OTP KCTD2 NHSL2 KCTD1 MAGED1 PJA1 ACTL7B EPHA8 COL4A5 PSME3 GATA3 SCRT1 DOCK11 CADPS2 HDX TPM1 NDP FGF8 ELF4 PRKCE FGD1 MYF5 FOXA1 ASIC2 NKX6-1 ATP2B3 RBM3 SHMT2 INTS6L NHLH2 DLG3 KCNS1 TSPYL2 PITX2 HOXA10 SAT1 ZMYND15 ACTL7A SLC6A8 CACNA1G HOXB6 ZNF263 ISL1 FOXG1 FRMPD4 PAPPA2 TMEM164 RBBP7 ATP5MC2 CACNA2D2 PTF1A ADGRG2 NMT1 TFE3 FOXL1 MAML3 WDR41 HDAC8 EEF1AKMT4-ECE2 PHF8 SYN1 MORC4 LRCH2 PCDH1 SHISA6 PAX7 BRS3 TBR1 FRMPD3 BMX IQSEC1 AMOT TSPAN7 ZDHHC9 ATP5MC3 UTY TWIST1 RAP2C FGF12 TWIST2 POU3F3 TSPAN6 SMARCA1 DMD NFIA PAX3 HS6ST2 ARX PHF6 SIM1 NEUROG1 OSTM1 NR0B1 HCFC1 FIGN ZEB2 RAI2 MAGI1 ESX1 GMPPA USP27X SHOX2 NRK ZNF157 BARHL2 SLC9A6 SALL3 SLF2 ZNF280D STMN2 ONECUT2 CADPS CNTN6 PCYT1B RBM41 BTBD3 VRK1 FMR1 ZBTB20 KIF4A SOBP ALG13 OPHN1 ITGB1BP2 PEBP4 CXorf38 PORCN RARB NKRF NOG CNNM2 GTF2E2 DKC1 DACH2 NEUROD2 TBCA
Column: 41598_2025_86705_MOESM2_ESM.xlsx-EWAS_of_Female-ENSEMBL

Paper: PMC11791194 (part 2 of 3)
